Paper: PMC5370514
Source: Rummagene, which extracts columns of genes from supplementary tables. Genes are given as human symbols even where the study used another organism, and not in the table's order.

Column: JDR2017-8365762.nxml--Gene
Caption: quantitative PCR. Primer sequences of the above histone methylation modifier genes were listed in **Table 1**  Primer sequences used in real-time PCRSET1SUV39H1SUV39H2G9aLSD1KDM3AKDM4AKDM4BKDM4CKDM5AKDM5BKDM5CKDM5Dβ-ACTIN
Genes (11): KDM1A, KDM3A, KDM4A, KDM4B, KDM4C, KDM5A, KDM5B, KDM5C, KDM5D, SUV39H1, SUV39H2
